Paper: PMC8668367
Gene lists read by software from the paper's tables and supplementary files (Rummagene). Names were converted to human gene symbols, whatever the organism studied; row order is not kept.

Column: CIN2021-2298215.nxml--Unnamed_0
Caption: Tables 9 to **Table 12**  Comparison of results on F1–F13 with 1000DF1StdF2F3F4F5F6F7F8F9F10F11F12F13
Genes (10): F7, F12, F8, ATP5PF, F9, F5, F3, F11, F2, F10
